Paper: PMC7543096
Gene lists read by software from the paper's tables and supplementary files (Rummagene). Names were converted to human gene symbols, whatever the organism studied; row order is not kept.

Column: fendo-11-581002.nxml--Unnamed_0
Caption: list of genes with all quantitative data were ranked in a descending order in **Table 1**  Genes sharing same direction of expression across three species (fold changes: calvaria over tibia)HOXC9IRX6HOXC10SEMA3EHOXB7HOXC8TPBGMAB21L2TBX18HOXC4BMP7CNR1ISM1BNIP3FGF1MEPEDKK1HOXB5RGS5EPS8L2MAPTSOSTDOK5TNFSF10VLDLRSPARCL1HOXC5STC2NRN1FRZBFOSBZIC1
Genes (32): BMP7, BNIP3, CNR1, DKK1, DOK5, EPS8L2, FGF1, FOSB, FRZB, HOXB5, HOXB7, HOXC10, HOXC4, HOXC5, HOXC8, HOXC9, IRX6, ISM1, MAB21L2, MAPT, MEPE, NRN1, RGS5, SEMA3E, SOST, SPARCL1, STC2, TBX18, TNFSF10, TPBG, VLDLR, ZIC1
